Source: Rummagene, which extracts columns of genes from supplementary tables. Genes are given as human symbols even where the study used another organism, and not in the table's order.

Genes (5): IL10, IL6, MMP9, S100B, TNF
Column: 41598_2023_Article_43408.nxml--Cytokine_pg_mL_mean_SD; 41598_2023_Article_43408.nxml--Cytokine
Caption: target condition, we calculated C-index statistics for each measured cytokine, as presented in Table **3**  C-index statistics for each measured cytokine using set cut-off pointsS100BTNF-alphaIL-6MMP-9IL-10IL-1beta

Paper: PMC10522689
